Paper: PMC4826244
Gene lists read by software from the paper's tables and supplementary files (Rummagene). Names were converted to human gene symbols, whatever the organism studied; row order is not kept.

Column: oncotarget-07-4806.nxml--Marker
Caption: Immunohistochemical analysis (Table **1**)  Specifications of primary antibodies used in the TMACD10BCL6MUM1CD68SPARCCD34
Genes (5): CD34 CD68 SPARC MME BCL6
